Gene lists read by software from the paper's tables and supplementary files (Rummagene). Names were converted to human gene symbols, whatever the organism studied; row order is not kept.

Genes (5): SULT1A1, UGT1A1, UGT1A4, UGT1A8, UGT2B7
Column: v1.xml-Table_2-Gene

Paper: PMC3858967
